Source: Rummagene, which extracts columns of genes from supplementary tables. Genes are given as human symbols even where the study used another organism, and not in the table's order.

Genes (7): CCL2 CD36 FABP4 GAPDH NOS2 NOX4 PTGS2
Column: PPAR2012-617063.nxml--Gene
Caption: SYBR Green Master mix (Applied Biosystems) and specific primers for the genes of interest (**Table 1**)  Oligonucleotide primers employed9s rRNARCD36COX-2FABP4GAPDHIL-12 p40MCP-1NOS2NOX4PPAR-γTNF-α

Paper: PMC3423963
